Gene lists read by software from the paper's tables and supplementary files (Rummagene). Names were converted to human gene symbols, whatever the organism studied; row order is not kept.

Genes (109): LUC7L3, LSM3, HNRNPM, LSM5, CPSF6, LUC7L2, HSPA1B, RBM3, CHERP, SRSF10, SRRM1, PQBP1, SNRPF, LUC7L, TCERG1, FUS, INTS1, ZMAT2, THOC1, BUD31, HNRNPR, NELFE, MSI1, GPATCH8, DHX38, PPIL1, SAP30BP, SNRPG, HNRNPLL, SPEN, CDK12, UBL5, DHX57, DHX35, IGF2BP3, SF3B5, SREK1, HSPA1A, SRSF11, PAXBP1, PRMT5, CDC40, TFIP11, PPIG, SNRNP70, HNRNPH1, HNRNPC, LSM7, ILF3, CLK1, USP39, SNRPE, DDX39B, SRSF3, SRRT, NUMA1, EIF3A, RBM14, SRSF2, ZFR, RBM25, RNPC3, CCAR1, DHX9, HNRNPU, INTS3, ZMYM3, QKI, RAVER1, THRAP3, DDX1, PRPF39, LSM1, CLASRP, RBM5, DDX42, PRP4K, SF1, DHX16, PRPF3, HSPA8, RBM39, KHDRBS1, SNRPA, SRSF5, PRPF38B, DDX17, ACIN1, RBFOX2, WTAP, SNRPC, CELF1, ZC3H11A, YJU2B, CDK10, SNRNP200, SRSF9, CLK2, RBM26, ARGLU1, PNN, ZC3H4, MAGOH, TIA1, NRIP2, SRRM2, SF3B1, GPATCH3, ZC3H13
Column: 13048_2021_866_MOESM20_ESM.xls-table_4-SF; 13048_2021_866_MOESM9_ESM.xls-table_4-SF; 13048_2021_866_MOESM16_ESM.xls-table_4-SF; 13048_2021_866_MOESM5_ESM.xls-table_4-SF; 13048_2021_866_MOESM10_ESM.xls-table_4-SF; and 11 more
Caption: Additional file 20: Table 20. Network node property sheet

Paper: PMC8442315
